Paper: PMC8369177
Source: Rummagene, which extracts columns of genes from supplementary tables. Genes are given as human symbols even where the study used another organism, and not in the table's order.

Column: JIR2021-5524231.nxml--Genes
Caption: USA. The primers were synthesized by Sangon Biotech (Shanghai, China) and are shown in **Table 1**  Primers for real-time PCRGAPDHDCST1-AS1p21XIAPCD80CD206CD11cCD11bCyclin D1uPACDK2MMP2
Genes (7): CD80 CDK2 GAPDH MMP2 MRC1 TCEAL1 XIAP
